Paper: PMC7393544
Gene lists read by software from the paper's tables and supplementary files (Rummagene). Names were converted to human gene symbols, whatever the organism studied; row order is not kept.

Column: mmc6.xlsx-HD701-Unnamed_6
Caption: Supplementary Table S2
Genes (148): ABL1 ABL2 ACVR1B ADGRA2 AKT3 ALK APC AR ARFRP1 ARID2 ATM ATR ATRX AURKB AXL BAP1 BCL6 BCOR BLM BRAF BRCA1 BRD4 BRIP1 CCN6 CDH1 CDK12 CDK4 CDK6 CDKN2A CHD2 CHD4 CHEK2 CREBBP CTCF CTNNA1 CTNNB1 CUL4A DDR1 DDR2 DICER1 DOT1L EGFR EP300 EPHA5 EPHB1 EPHB4 ERBB2 ERBB3 ERG EZH2 FANCC FANCE FAS FAT1 FGF10 FGF14 FGF4 FGFR1 FGFR2 FGFR3 FLT3 FLT4 GATA1 GNAQ GNAS GRM3 HDAC1 HSD3B1 HSP90AA1 IDH1 IGF1R IKZF1 IL7R KEAP1 KIT KLHL6 KMT2C KMT2D KRAS LRP1B LTK MAGI2 MAP2K1 MED12 MERTK MET MLH1 MSH6 MTAP MTOR MUTYH MYC MYCN NF1 NF2 NKX2-1 NOTCH1 NOTCH2 NOTCH3 NRAS NSD1 NTRK3 PALB2 PBRM1 PDGFRA PDK1 PIK3C2B PIK3CA PIK3CG POLD1 POLE PPP2R1A PREX2 PRKCI PRKDC PRKN PTCH1 QKI RANBP2 RET RICTOR RNF43 ROS1 RPTOR RUNX1T1 SETD2 SMAD3 SMARCA4 SMO SOCS1 SOX2 SOX9 SPEN SPTA1 STAT3 SYK TAF1 TBX3 TET2 TNFAIP3 TNFRSF14 TOP1 TOP2A TSC1 TSC2 TSHR WT1 ZNF217

Column: mmc6.xlsx-HD753-Unnamed_6
Caption: Supplementary Table S2
Genes (159): ABL1 ABL2 ACVR1B ADGRA2 AKT1 AKT3 ALK APC AR ARFRP1 ARID1B ARID2 ATM ATR ATRX AURKB AXL BAP1 BCL6 BCOR BCORL1 BLM BRAF BRCA1 BRD4 BRIP1 BTG1 CCN6 CCND1 CCND2 CD79B CDH1 CDK12 CDK4 CDK6 CDKN2A CHD2 CHD4 CHEK2 CIC CREBBP CTCF CTNNA1 CTNNB1 CUL3 CUL4A DAXX DDR1 DDR2 DICER1 DOT1L EGFR EP300 EPHA5 EPHB1 EPHB4 ERBB2 ERBB3 EZH2 FANCC FANCE FAS FAT1 FGF10 FGF14 FGF4 FGFR1 FGFR2 FGFR3 FLT3 FLT4 GNA11 GNAQ GNAS GRIN2A GRM3 HDAC1 HSD3B1 HSP90AA1 IDH1 IGF1R IKBKE IKZF1 IL7R KDM5C KDR KEAP1 KLHL6 KMT2C KMT2D KRAS LRP1B LTK MAGI2 MAP2K1 MED12 MERTK MET MLH1 MRE11 MTAP MTOR MYC MYCN NF1 NF2 NFE2L2 NKX2-1 NOTCH1 NOTCH2 NOTCH3 NSD1 NTRK3 PALB2 PBRM1 PDGFRA PIK3C2B PIK3CA PIK3CG PIK3R2 POLE PPP2R1A PPP2R2A PREX2 PRKCI PRKDC PRKN PTCH1 QKI RBM10 RET RICTOR RNF43 ROS1 RPTOR RUNX1T1 SETD2 SMAD3 SMARCA4 SMO SOX2 SOX9 SPTA1 SRC STAT3 SYK TAF1 TBX3 TET2 TNFAIP3 TNFRSF14 TOP1 TOP2A TP53 TSC1 TSC2 TSHR WT1 ZNF217

Column: mmc7.xlsx-LungCore_panel-Table_S3_The_gene_list_and_the_hotspot_introns_of_actionable_fusion_genes_in_three_panels
Caption: Supplementary Table S3
Genes (10): ALK BRAF EGFR ERBB2 KRAS MAP2K1 MET NRAS RET ROS1

Column: mmc7.xlsx-LungCore_panel-Unnamed_2
Caption: Supplementary Table S3
Genes (6): ALK NTRK1 NTRK2 NTRK3 RET ROS1

Column: mmc7.xlsx-ActionAll_panel-Table_S3_The_gene_list_and_the_hotspot_introns_of_actionable_fusion_genes_in_three_panels
Caption: Supplementary Table S3
Genes (73): ABL1 AKT1 ALK APC ARAF ATM BRAF BRCA1 BRCA2 CCND1 CCNE1 CD274 CDH1 CDK4 CDK6 CDKN2A CTNNB1 DDR2 EGFR ERBB2 ERBB3 ERBB4 ESR1 EZH2 FBXW7 FGFR1 FGFR2 FGFR3 FLT3 FLT4 GNAS HRAS IDH1 IDH2 JAK1 JAK2 JAK3 KDR KIT KRAS MAP2K1 MDM2 MET MLH1 MTOR MYC NF1 NFE2L2 NOTCH1 NRAS NRG1 NTRK1 NTRK2 NTRK3 PDGFRA PDGFRB PIK3CA PTCH1 PTEN RAF1 RB1 RET RICTOR ROS1 SMAD4 SMO STK11 TERT TP53 TSC1 TSC2 VEGFA VHL

Column: mmc7.xlsx-ActionAll_panel-Unnamed_2; mmc7.xlsx-Pan-caner_panel-Unnamed_2
Caption: Supplementary Table S3
Genes (12): ALK BRAF BRCA1 BRCA2 EGFR FGFR1 FGFR2 NTRK1 NTRK2 NTRK3 RET ROS1

Column: mmc7.xlsx-Pan-caner_panel-Table_S3_The_gene_list_and_the_hotspot_introns_of_actionable_fusion_genes_in_three_panels
Caption: Supplementary Table S3
Genes (334): ABL1 ABL2 ACVR1B ADGRA2 AKT1 AKT2 AKT3 ALK AMER1 APC AR ARAF ARFRP1 ARID1A ARID1B ARID2 ASXL1 ATM ATR ATRX AURKA AURKB AXIN1 AXL BAP1 BARD1 BCL2 BCL2L1 BCL2L2 BCL6 BCOR BCORL1 BLM BRAF BRCA1 BRCA2 BRD4 BRIP1 BTG1 BTG2 BTK CARD11 CBFB CBL CCN6 CCND1 CCND2 CCND3 CCNE1 CD22 CD274 CD70 CD79A CD79B CDC73 CDH1 CDK12 CDK4 CDK6 CDK8 CDKN1A CDKN1B CDKN2A CDKN2B CDKN2C CEBPA CHD2 CHD4 CHEK1 CHEK2 CIC CREBBP CRKL CSF1R CTCF CTNNA1 CTNNB1 CUL3 CUL4A CYLD CYP17A1 DAXX DDR1 DDR2 DICER1 DNMT3A DOT1L EGFR EMSY EP300 EPHA3 EPHA5 EPHA7 EPHB1 EPHB4 ERBB2 ERBB3 ERBB4 ERG ERRFI1 ESR1 EZH2 FANCA FANCC FANCD2 FANCE FANCF FANCG FANCL FAS FAT1 FBXW7 FGF10 FGF12 FGF14 FGF19 FGF23 FGF3 FGF4 FGF6 FGFR1 FGFR2 FGFR3 FGFR4 FH FLCN FLT1 FLT3 FLT4 FOXL2 FOXP1 FRS2 FUBP1 GABRA6 GATA1 GATA2 GATA3 GATA4 GATA6 GID4 GLI1 GNA11 GNA13 GNAQ GNAS GRIN2A GRM3 GSK3B H3-3A HDAC1 HGF HNF1A HRAS HSD3B1 HSP90AA1 IDH1 IDH2 IGF1R IGF2 IKBKE IKZF1 IL7R INHBA INPP4B IRF2 IRF4 IRS2 JAK1 JAK2 JAK3 JUN KAT6A KDM5A KDM5C KDM6A KDR KEAP1 KEL KIT KLHL6 KMT2A KMT2C KMT2D KRAS LMO1 LRP1B LTK LYN LZTR1 MAF MAGI2 MAP2K1 MAP2K2 MAP2K4 MAP3K1 MCL1 MDM2 MDM4 MED12 MEF2B MEN1 MERTK MET MITF MKNK1 MLH1 MPL MRE11 MSH2 MSH6 MTAP MTOR MUTYH MYC MYCL MYCN MYD88 NF1 NF2 NFE2L2 NFKBIA NKX2-1 NOTCH1 NOTCH2 NOTCH3 NPM1 NRAS NSD1 NT5C2 NTRK1 NTRK2 NTRK3 NUP93 PAK3 PALB2 PARP2 PARP3 PAX5 PBRM1 PDCD1LG2 PDGFRA PDGFRB PDK1 PIK3C2B PIK3CA PIK3CB PIK3CG PIK3R1 PIK3R2 PLCG2 PMS2 POLD1 POLE PPP2R1A PPP2R2A PRDM1 PREX2 PRKAR1A PRKCI PRKDC PRKN PRSS8 PTCH1 PTEN PTPN11 PTPRO QKI RAC1 RAD50 RAD51 RAF1 RANBP2 RARA RB1 RBM10 RET RICTOR RNF43 ROS1 RPTOR RUNX1 RUNX1T1 SDHA SDHB SDHC SDHD SETD2 SF3B1 SGK1 SLIT2 SMAD2 SMAD3 SMAD4 SMARCA4 SMARCB1 SMO SNCAIP SOCS1 SOX10 SOX2 SOX9 SPEN SPOP SPTA1 SRC STAG2 STAT3 STAT4 STK11 SUFU SYK TAF1 TBX3 TENT5C TET2 TGFBR2 TIPARP TNFAIP3 TNFRSF14 TOP1 TOP2A TP53 TSC1 TSC2 TSHR TYRO3 U2AF1 VEGFA VHL WT1 XPO1 ZBTB2 ZNF217 ZNF703

Column: mmc8.xlsx-HD701M1-Unnamed_4
Caption: Supplementary Table S4
Genes (151): ABL1 ABL2 ACVR1B ADGRA2 AKT3 ALK APC AR ARFRP1 ARID2 ASXL1 ATM ATR ATRX AURKB AXL BAP1 BCL6 BCOR BLM BRAF BRCA1 BRD4 BRIP1 CCN6 CDH1 CDK12 CDK4 CDK6 CDKN2A CHD2 CHD4 CHEK2 CREBBP CTCF CTNNA1 CTNNB1 CUL4A DDR1 DDR2 DICER1 DOT1L EGFR EP300 EPHA5 EPHB1 EPHB4 ERBB2 ERBB3 ERG EZH2 FANCC FANCE FAS FAT1 FGF10 FGF14 FGF4 FGFR1 FGFR2 FGFR3 FLT3 FLT4 GATA1 GNAQ GNAS GRM3 HDAC1 HSD3B1 HSP90AA1 IDH1 IDH2 IGF1R IKZF1 IL7R KEAP1 KIT KLHL6 KMT2C KMT2D KRAS LRP1B LTK MAGI2 MAP2K1 MED12 MERTK MET MLH1 MSH6 MTAP MTOR MUTYH MYC MYCN NF1 NF2 NFKBIA NKX2-1 NOTCH1 NOTCH2 NOTCH3 NRAS NSD1 NTRK3 PALB2 PBRM1 PDGFRA PDK1 PIK3C2B PIK3CA PIK3CG POLD1 POLE PPP2R1A PREX2 PRKCI PRKDC PRKN PTCH1 QKI RANBP2 RET RICTOR RNF43 ROS1 RPTOR RUNX1T1 SETD2 SMAD3 SMARCA4 SMO SOCS1 SOX2 SOX9 SPEN SPTA1 STAT3 SYK TAF1 TBX3 TET2 TNFAIP3 TNFRSF14 TOP1 TOP2A TSC1 TSC2 TSHR WT1 ZNF217

Column: mmc8.xlsx-HD701M2-Unnamed_4
Caption: Supplementary Table S4
Genes (151): ABL1 ABL2 ACVR1B ADGRA2 AKT3 ALK APC AR ARFRP1 ARID2 ATM ATR ATRX AURKB AXL BAP1 BCL6 BCOR BLM BRAF BRCA1 BRD4 BRIP1 CCN6 CDH1 CDK12 CDK4 CDK6 CDKN2A CHD2 CHD4 CHEK2 CREBBP CTCF CTNNA1 CTNNB1 CUL4A DDR1 DDR2 DICER1 DOT1L EGFR EP300 EPHA5 EPHB1 EPHB4 ERBB2 ERBB3 ERG EZH2 FANCC FANCE FAS FAT1 FGF10 FGF14 FGF4 FGFR1 FGFR2 FGFR3 FLT3 FLT4 GATA1 GNAQ GNAS GRM3 HDAC1 HSD3B1 HSP90AA1 IDH1 IDH2 IGF1R IKZF1 IL7R KEAP1 KIT KLHL6 KMT2C KMT2D KRAS LRP1B LTK MAGI2 MAP2K1 MED12 MEN1 MERTK MET MITF MLH1 MSH6 MTAP MTOR MUTYH MYC MYCN NF1 NF2 NKX2-1 NOTCH1 NOTCH2 NOTCH3 NRAS NSD1 NTRK3 PALB2 PBRM1 PDGFRA PDK1 PIK3C2B PIK3CA PIK3CG POLD1 POLE PPP2R1A PREX2 PRKCI PRKDC PRKN PTCH1 QKI RANBP2 RET RICTOR RNF43 ROS1 RPTOR RUNX1T1 SETD2 SMAD3 SMARCA4 SMO SOCS1 SOX2 SOX9 SPEN SPTA1 STAT3 SYK TAF1 TBX3 TET2 TNFAIP3 TNFRSF14 TOP1 TOP2A TSC1 TSC2 TSHR WT1 ZNF217

Column: mmc8.xlsx-HD753M1-Unnamed_4
Caption: Supplementary Table S4
Genes (163): ABL1 ABL2 ACVR1B ADGRA2 AKT1 AKT3 ALK APC AR ARFRP1 ARID1B ARID2 ATM ATR ATRX AURKB AXL BAP1 BCL6 BCOR BCORL1 BLM BRAF BRCA1 BRD4 BRIP1 BTG1 CCN6 CCND1 CCND2 CD79B CDH1 CDK12 CDK4 CDK6 CDKN2A CHD2 CHD4 CHEK2 CIC CREBBP CTCF CTNNA1 CTNNB1 CUL3 CUL4A DAXX DDR1 DDR2 DICER1 DOT1L EGFR EP300 EPHA5 EPHB1 EPHB4 ERBB2 ERBB3 EZH2 FANCC FANCE FAS FAT1 FGF10 FGF14 FGF4 FGFR1 FGFR2 FGFR3 FLT3 FLT4 GNA11 GNAQ GNAS GRIN2A GRM3 HDAC1 HSD3B1 HSP90AA1 IDH1 IDH2 IGF1R IKBKE IKZF1 IL7R KAT6A KDM5C KDR KEAP1 KLHL6 KMT2C KMT2D KRAS LRP1B LTK LYN MAGI2 MAP2K1 MED12 MEN1 MERTK MET MLH1 MRE11 MTAP MTOR MYC MYCN NF1 NF2 NFE2L2 NKX2-1 NOTCH1 NOTCH2 NOTCH3 NSD1 NTRK3 PALB2 PBRM1 PDGFRA PIK3C2B PIK3CA PIK3CG PIK3R2 POLE PPP2R1A PPP2R2A PREX2 PRKCI PRKDC PRKN PTCH1 QKI RBM10 RET RICTOR RNF43 ROS1 RPTOR RUNX1T1 SETD2 SMAD3 SMARCA4 SMO SOX2 SOX9 SPTA1 SRC STAT3 SYK TAF1 TBX3 TET2 TNFAIP3 TNFRSF14 TOP1 TOP2A TP53 TSC1 TSC2 TSHR WT1 ZNF217

Column: mmc8.xlsx-HD753M2-Unnamed_4
Caption: Supplementary Table S4
Genes (160): ABL1 ABL2 ACVR1B ADGRA2 AKT1 AKT3 ALK APC AR ARFRP1 ARID1B ARID2 ATM ATR ATRX AURKB AXL BAP1 BCL6 BCOR BCORL1 BLM BRAF BRCA1 BRD4 BRIP1 BTG1 CCN6 CCND1 CCND2 CD79B CDH1 CDK12 CDK4 CDK6 CDKN2A CHD2 CHD4 CHEK2 CIC CREBBP CTCF CTNNA1 CTNNB1 CUL3 CUL4A DAXX DDR1 DDR2 DICER1 DOT1L EGFR EP300 EPHA5 EPHB1 EPHB4 ERBB2 ERBB3 EZH2 FANCC FANCE FAS FAT1 FGF10 FGF14 FGF4 FGFR1 FGFR2 FGFR3 FLT3 FLT4 GNA11 GNAQ GNAS GRIN2A GRM3 HDAC1 HSD3B1 HSP90AA1 IDH1 IDH2 IGF1R IKBKE IKZF1 IL7R KDM5C KDR KEAP1 KLHL6 KMT2C KMT2D KRAS LRP1B LTK MAGI2 MAP2K1 MED12 MERTK MET MLH1 MRE11 MTAP MTOR MYC MYCN NF1 NF2 NFE2L2 NKX2-1 NOTCH1 NOTCH2 NOTCH3 NSD1 NTRK3 PALB2 PBRM1 PDGFRA PIK3C2B PIK3CA PIK3CG PIK3R2 POLE PPP2R1A PPP2R2A PREX2 PRKCI PRKDC PRKN PTCH1 QKI RBM10 RET RICTOR RNF43 ROS1 RPTOR RUNX1T1 SETD2 SMAD3 SMARCA4 SMO SOX2 SOX9 SPTA1 SRC STAT3 SYK TAF1 TBX3 TET2 TNFAIP3 TNFRSF14 TOP1 TOP2A TP53 TSC1 TSC2 TSHR WT1 ZNF217
